Paper: PMC7687043
Source: Rummagene, which extracts columns of genes from supplementary tables. Genes are given as human symbols even where the study used another organism, and not in the table's order.

Column: bsr-40-bsr20202042.nxml--Chemokine
Caption: high CCL8 and low CCL19/21/22 expression were significantly more likely to have worse prognosis (**Table 3**)  Prognostic value of CC chemokines expression in BC (Kaplan–Meier plotter)CCL1CCL2CCL3CCL4CCL5CCL7CCL8CCL11CCL13CCL14CCL15CCL16CCL17CCL18CCL19CCL20CCL21CCL22CCL23CCL24CCL25CCL26CCL27CCL28
Genes (24): CCL14, CCL18, CCL5, CCL19, CCL23, CCL22, CCL15, CCL27, CCL13, CCL25, CCL17, CCL8, CCL1, CCL7, CCL4, CCL20, CCL3, CCL16, CCL11, CCL2, CCL26, CCL24, CCL28, CCL21
